Paper: PMC5410327
Source: Rummagene, which extracts columns of genes from supplementary tables. Genes are given as human symbols even where the study used another organism, and not in the table's order.

Column: oncotarget-08-23564.nxml--Gene_Name
Caption: In order to further explore the probability of chemoresistance, we overexpressed Vector or HRD**1**  The results of proteome analysisPFKPPFKLACTG1RPL17RPS14PKMPRDX1S100A8ODF1NME1DUSP28LRMPLAMB1ANKFY1EEF1A1P5ATP5ORPS18CFL1RPS25DCDRPS20HIST1H4AMPI
Genes (22): ACTG1, ANKFY1, ATP5PO, CFL1, DCD, DUSP28, H4C1, IRAG2, LAMB1, MPI, NME1, ODF1, PFKL, PFKP, PKM, PRDX1, RPL17, RPS14, RPS18, RPS20, RPS25, S100A8
